Paper: PMC3382043
Source: Rummagene, which extracts columns of genes from supplementary tables. Genes are given as human symbols even where the study used another organism, and not in the table's order.

Column: v1.xml-Table_1-Official_Symbol
Genes (23): ACSM4 SLC27A5 ACSL5 ACSL4 ACSS1 SLC27A1 ACSF3 ACSL3 ACSS3 ACSBG1 ACSF2 SLC27A4 ACSM5 SLC27A2 SLC27A3 SLC27A6 ACSS2 ACSL1 ACSL6 AASDH ACSM3 AACS ACSM1
